Paper: PMC10288877
Gene lists read by software from the paper's tables and supplementary files (Rummagene). Names were converted to human gene symbols, whatever the organism studied; row order is not kept.

Column: fmolb-10-1192313.pdf-1-Name; fmolb-10-1192313.pdf-1-Shared_name
Genes (10): RAC2, CD79A, CD7, CCR7, GBP5, NKG7, CCR5, IL2RG, KIT, LCP2
